Paper: PMC11149391
Gene lists read by software from the paper's tables and supplementary files (Rummagene). Names were converted to human gene symbols, whatever the organism studied; row order is not kept.

Column: 40246_2024_Article_626.nxml-Table_1-Condition
Genes (29): VDR, DAZL, MLH1, BCAN, HDAC4, JMJD1C, SNURF, TP73, HSPA1B, CPEB2, EZH2, TDRD1, MEST, KDM4C, SOX30, SPATA7, SPATA16, ADGRL3, GNAS, SPATA22, GATA3, DLGAP2, SNRPN, MTHFR, MAGI2, CRISPLD1, PIWIL2, HSPA1L, ZCCHC13
